Source: Rummagene, which extracts columns of genes from supplementary tables. Genes are given as human symbols even where the study used another organism, and not in the table's order.

Genes (305): OR8K5 OR4X2 OR56B4 OR8D4 OR9A4 OR4C5 OR5T3 OR6C3 OR5H15 OR4F21 OR8D1 OR7A5 OR5H14 OR5AP2 OR2H2 OR2V1 OR2A2 OR13C2 OR51S1 OR4F15 OR2A5 OR1N1 OR2A25 OR5B12 OR10C1 OR2T8 OR14I1 OR2AJ1 OR4S1 OR10G3 OR52N2 OR6P1 OR8H3 OR51I2 OR52K1 OR8J3 OR1A2 OR8B2 OR2AG2 OR6B1 OR2A14 OR2D2 OR10H5 OR7G2 OR2W1 OR12D3 OR8G5 OR4D11 OR52B2 OR2C1 OR2M5 OR52I1 OR2D3 OR5J2 OR5I1 OR5K1 OR13C8 OR8B8 OR4A15 OR52E2 OR14K1 OR4A5 OR6C65 OR11H2 OR4C12 OR10H1 OR1L4 OR51I1 OR1L3 OR6B2 OR5B3 OR8A1 OR56A4 OR6T1 OR9I1 OR51L1 OR11H4 OR10A5 OR7D2 OR51V1 OR1I1 OR2A42 OR10Z1 OR4X1 OR5B17 OR5M11 OR10G4 OR6C6 OR10K2 OR6C70 OR10A3 OR11L1 OR4K2 OR4D5 OR4C11 OR4D1 OR4K14 OR4F6 OR2Z1 OR51T1 OR2G3 OR1K1 OR6V1 OR5D3 OR4F5 OR5T2 OR4K1 OR2T4 OR5T1 OR2T12 OR9G4 OR10A2 OR4C46 OR2T1 OR3A3 OR10G9 OR7G1 OR10G6 OR2A7 OR10Q1 OR4D9 OR8H1 OR52N1 OR13F1 OR10G7 OR13D1 OR4F16 OR2M2 OR4N5 OR4K17 OR11A1 OR11G2 OR51A7 OR10H2 OR14C36 OR2H1 OR8B12 OR11H6 OR14A16 OR56A1 OR9Q1 OR51E2 OR52N4 OR2W3 OR2L13 OR6C74 OR10AG1 OR52I2 OR2B3 OR52M1 OR51B4 OR2M3 OR4M1 OR5AC2 OR4D10 OR10H3 OR6C76 OR51B5 OR5M10 OR10K1 OR5D14 OR1L6 OR6C4 OR52B6 OR8H2 OR13C4 OR4P4 OR4F17 OR7C1 OR5M9 OR51F1 OR4N4 OR4C3 OR10W1 OR5C1 OR2AP1 OR10H4 OR2AT4 OR52A1 OR52E4 OR5H2 OR2T27 OR5M3 OR14J1 OR4A47 OR4K5 OR1G1 OR14A2 OR5P2 OR2AK2 OR6B3 OR2V2 OR2L2 OR52E5 OR2L5 OR5V1 OR5M8 OR2M4 OR56A5 OR6M1 OR5F1 OR2T34 OR2T10 OR2T2 OR10G2 OR13J1 OR10P1 OR6C75 OR8U1 OR2K2 OR10A4 OR52W1 OR6C68 OR4F29 OR1F1 OR5K4 OR56A3 OR5AR1 OR4A16 OR9K2 OR3A2 OR1J2 OR2A12 OR51G2 OR13C9 OR52N5 OR2A1 OR2AE1 OR6K3 OR4C15 OR5W2 OR52A5 OR10AD1 OR6A2 OR4Q3 OR7A10 OR2Y1 OR5AN1 OR2T29 OR2J3 OR4C13 OR8I2 OR10G8 OR6N1 OR13C3 OR5L2 OR1L8 OR6C2 OR1M1 OR4C6 OR1L1 OR5K2 OR1B1 OR4S2 OR6X1 OR1E2 OR7A17 OR5B2 OR4D2 OR5A2 OR5P3 OR8G3 OR2T7 OR6S1 OR4C45 OR2T33 OR6Q1 OR10J1 OR8K1 OR6K6 OR1C1 OR5AS1 OR7G3 OR5H1 OR9Q2 OR2B6 OR5A1 OR4K13 OR10S1 OR56B1 OR1J1 OR13H1 OR52B4 OR13A1 OR6Y1 OR1S2 OR2T6 OR5M1 OR2B11 OR51B6 OR2T35 OR1J4 OR10A7 OR10X1 OR2G2 OR6N2 OR2J2 OR5B21 OR52E8 OR51D1 OR6F1 OR1N2 OR6K2 OR5D16 OR5K3
Column: 1471-2105-7-393-S2.xls-Human_int-Gene
Caption: human pseudogenes and 95% ± 3% of mouse intact genes (P < 10-8) (see **Additional file 2**)  Additional file 2An excel table with the logistic regression analyses information for the 598 and 245 non-redundant set of mouse intact and human pseudogene ORs respectively as well as for the 384 human and 279 chimpanzee ORs with intact ORF. The information for the various species is given in different worksheets. Human intact gene with missense SNPs in their highly conserved positions are highlighted in orange color and the results of their inferred alleles (marked with a or b at the end of the gene ID) are also indicated. The first column gives the gene ID as appears in the HORDE database [23]. The next 60 columns indicate the tolerant (0) and intolerant (1) residues of each gene according to the SIFT matrix (Fig. 3). The three last columns give the results of the logistic regression analysis  Click here for file

Paper: PMC1599758
